Paper: PMC10324661
Gene lists read by software from the paper's tables and supplementary files (Rummagene). Names were converted to human gene symbols, whatever the organism studied; row order is not kept.

Column: fvets-10-1197701.pdf-7-Condition
Genes (8): C12orf57, C2, C3, C4A, C5, C6, C7, C9
